Gene lists read by software from the paper's tables and supplementary files (Rummagene). Names were converted to human gene symbols, whatever the organism studied; row order is not kept.

Genes (5): BCL2 CD274 GAPDH MMP2 MMP9
Column: 12935_2021_Article_2287.nxml--Primary_antibodies
Caption: Antibodies against Bcl-2, Caspase-3, PD-L**1**  AntibodiesMMP2MMP9Bcl-2Caspase-3PD-L1GAPDH

Paper: PMC8567592
